Paper: PMC13267009
Gene lists read by software from the paper's tables and supplementary files (Rummagene). Names were converted to human gene symbols, whatever the organism studied; row order is not kept.

Column: v1.xml-Table_1-Primaryantibody
Genes (6): CD14 CNR2 FAAH NAPEPLD TLR4 TRPV1
